Source: Rummagene, which extracts columns of genes from supplementary tables. Genes are given as human symbols even where the study used another organism, and not in the table's order.

Genes (15): CNTNAP1, NIPBL, OCRL, ZSWIM6, CHRNA1, COL12A1, COL6A1, OFD1, AK9, SYNE1, ATRX, NEB, ATN1, TUBB4A, VARS1
Column: fgene-15-1365729.nxml-TABLE_2-Gene

Genes (11): RPS6KA3, STXBP1, SH3TC2, ZSWIM6, MCM3AP, PLEC, SLC37A4, GJB2, BPTF, ACSL4, FCSK
Column: fgene-15-1365729.nxml-TABLE_3-Gene

Genes (5): PLEC, ZSWIM6, SH3TC2, SLC37A4, GJB2
Column: DataSheet1.pdf-4-Unnamed_0

Genes (5): ACSL4, BPTF, FCSK, STXBP1, MCM3AP
Column: DataSheet1.pdf-5-Unnamed_0

Paper: PMC11137626
